Paper: PMC10121712 (part 12 of 38)
Source: Rummagene, which extracts columns of genes from supplementary tables. Genes are given as human symbols even where the study used another organism, and not in the table's order.

Column: 41467_2023_37437_MOESM11_ESM.xlsx-Microglia_2_5-Unnamed_0
Caption: compared to all other cell states in the same cell type (Supplementary Datasets 7, **8**)  Supplementary Dataset 8
Genes (2241): A2M AAK1 AASDHPPT ABCA2 ABCA3 ABCA5 ABCA6 ABCA8 ABCA9 ABCC4 ABHD17B ABHD3 ABHD6 ABI1 ABLIM3 ABR ABTB2 ACACB ACAD8 ACADSB ACAP2 ACAP3 ACER3 ACSBG1 ACSS2 ACTN2 ACTN4 ACTR2 ACTR3 ACVR1C ACYP1 ADA ADAM12 ADAM19 ADAM22 ADAM23 ADAM28 ADAMTS14 ADAMTS18 ADAMTS19 ADAMTS4 ADAMTS9 ADAMTSL3 ADAP1 ADARB2 ADCY3 ADCY5 ADD1 ADD3 ADGRB3 ADGRE5 ADGRG1 ADGRL1 ADGRL3 ADIPOR2 ADORA1 ADPGK ADSS2 AFDN AFF1 AFF3 AFMID AGAP1 AGAP3 AGMO AGO2 AGO4 AGPAT4 AGRN AGTPBP1 AHI1 AIDA AIF1L AJAP1 AK5 AK7 AKAP13 AKAP6 AKT2 ALCAM ALDH3A2 ALDH6A1 ALG1 ALG13 ALK ALKBH5 ALOX5AP ALPK1 AMER2 AMOTL2 AMZ1 ANK2 ANK3 ANKH ANKIB1 ANKRD12 ANKRD17 ANKRD18A ANKRD28 ANKRD31 ANKRD36 ANKRD36B ANKRD36C ANKRD44 ANKRD65 ANKS1A ANKS1B ANLN ANO4 ANO6 AOAH AOPEP AP1B1 APBA2 APBB1 APBB1IP APBB2 APLP1 APMAP APOD APOLD1 APOO APP APPL2 ARAP2 ARF1 ARFGAP3 ARFGEF3 ARFRP1 ARHGAP1 ARHGAP12 ARHGAP15 ARHGAP21 ARHGAP22 ARHGAP23 ARHGAP24 ARHGAP25 ARHGAP26 ARHGAP27 ARHGAP33 ARHGAP6 ARHGDIB ARHGEF2 ARHGEF37 ARHGEF4 ARHGEF6 ARHGEF7 ARID1A ARID1B ARID2 ARID4B ARL15 ARL5A ARL8A ARNT2 ARPC3 ARPP21 ARRB2 ARSI ART3 ASAP2 ASAP3 ASIC1 ASPA ASPHD1 ASPNAT ASRGL1 ASTN2 ASXL3 ATAD3C ATAT1 ATF3 ATF5 ATF7IP ATG13 ATG16L2 ATL1 ATM ATP10B ATP10D ATP13A3 ATP1B1 ATP2B1 ATP2C1 ATP5F1E ATP8A1 ATP8B2 ATP8B4 ATP9A ATRNL1 ATXN1 AURKA AXL AZGP1 AZI2 B2M B3GAT1 B3GAT3 B4GALNT4 B4GALT1 BAALC BACE1 BACH2 BAD BAHCC1 BBS2 BCAR1 BCAR3 BCAS1 BCAS2 BCAT2 BCHE BCL11A BCL2L1 BCL6 BCL7A BCL9 BEST1 BEX3 BHLHE41 BIN1 BIN2 BIRC3 BLNK BLTP3A BLTP3B BMERB1 BMP2K BMPR2 BNC2 BNIP3 BOK BPTF BRMS1L BROX BRSK1 BRSK2 BTBD3 BTBD8 BTD BTK C10orf90 C12orf42 C12orf76 C14orf132 C1orf122 C1orf198 C1orf52 C21orf91 C2CD5 C2orf69 C3 C6orf62 C9orf153 CA2 CAB39 CABCOCO1 CABP1 CACNA1A CACNA1D CACNA2D1 CACNG7 CADM1 CADM2 CADM4 CADPS2 CALD1 CALN1 CAMK1D CAMK2B CAMK2N1 CAMTA1 CAND2 CAPN1 CAPN2 CAPZA2 CAPZB CARD11 CARD8 CARMIL1 CARNS1 CARS1 CASC3 CASKIN2 CASP7 CASTOR2 CATSPERE CATSPERT CAVIN1 CAVIN4 CBFA2T2 CBL CBR1 CC2D2B CCDC122 CCDC138 CCDC148 CCDC152 CCDC200 CCDC3 CCDC50 CCDC59 CCDC82 CCDC88A CCDC88B CCND3 CCNE2 CCP110 CCT4 CD22 CD2AP CD4 CD53 CD74 CD82 CD83 CD84 CD86 CD9 CD99 CDC14A CDC14B CDC42BPA CDC42EP1 CDC42SE2 CDH1 CDH11 CDH19 CDH2 CDH20 CDH4 CDH8 CDK14 CDK17 CDK18 CDK19 CDK5R1 CDKL1 CDKL2 CDKL3 CDKL5 CDKN1C CDKN2C CDR2L CDYL CEBPD CECR2 CELF1 CELF2 CELSR2 CEP126 CEP170 CEP290 CEP43 CEP97 CERCAM CERS4 CES4A CFAP43 CFAP74 CFL2 CFLAR CGN CHADL CHD9 CHEK2 CHLSN CHPT1 CHRAC1 CHRM5 CHST11 CHST3 CHST6 CHURC1-FNTB CIITA CINP CLASP2 CLCA4 CLCN4 CLCN5 CLDND1 CLEC2D CLEC7A CLEC9A CLIC4 CLIP2 CLIP4 CLMN CLN6 CMIP CMKLR1 CMTM4 CMTM5 CMTM7 CNDP1 CNKSR3 CNMD CNN3 CNP CNTN2 CNTNAP2 CNTNAP4 COA1 COBL COG5 COL16A1 COL19A1 COL4A1 COL4A5 COLEC12 COLGALT2 COLQ COP1 CORO2B CPD CPEB1 CPEB2 CPED1 CPNE2 CPOX CPQ CPT1C CPXM2 CR1 CRB1 CRB2 CREB5 CRK CRLF3 CRTC3 CRYAB CRYBG3 CRYL1 CSF1R CSF2RA CSF3R CSGALNACT1 CSMD2 CSRNP1 CSRNP3 CSRP1 CSTPP1 CTBP2 CTHRC1 CTIF CTNNA2 CTNNA3 CTNND1 CTNND2 CTSC CTTN CUEDC1 CUZD1 CX3CR1 CXCL12 CXXC4 CXXC5 CYFIP1 CYFIP2 CYP2J2 CYP7B1 CYRIB CYTH3 CYTL1 DAAM1 DAAM2 DAPK2 DAZAP1 DCAF6 DCC DCLK2 DCLRE1C DDHD1 DDO DDR1 DDR2 DDX18 DDX21 DDX24 DDX31 DDX5 DDX51 DEK DENND2A DENND3 DENND4A DENND5B DEPDC1B DGKI DHCR24 DHCR7 DIAPH2 DICER1 DIO1 DIP2A DIP2B DIP2C DIPK1C DIPK2A DIPK2B DIS3L2 DISC1 DIXDC1 DLC1 DLD DLEU7 DLG1 DLG2 DLG5 DLL1 DMD DNAH10 DNAH12 DNAH17 DNAJA4 DNAJB1 DNAJB2 DNAJC1 DNAJC13 DNAJC6 DNER DNHD1 DNM3 DOCK1 DOCK10 DOCK11 DOCK2 DOCK3 DOCK4 DOCK5 DOCK8 DOCK9 DOHH DPF3 DPP6 DPYD DPYSL2 DPYSL5 DRC8 DSC2 DSCAML1 DSEL DST DTX4 DUSP26 DYNC1I1 DYNC1LI2 DYNLL1 DYNLRB1 DYSF DZIP3 E2F3 E2F4 EBF4 EBI3 ECE1 EDIL3 EEIG1 EEIG2 EEPD1 EFCAB5 EFHD1 EFNA1 EFNB2 EFR3B EFS EGLN3 EIF1 EIF3I EIF4E3 EIF5A2 EIPR1 ELAPOR2 ELAVL3 ELMO1 ELMO2 ELOVL1 ELOVL7 EMB EMC10 EML2 EML4 EMP2 ENAH ENDOD1 ENOSF1 ENOX1 ENOX2 ENPP2 ENPP4 ENPP6 ENTPD1 ENTREP3 EP300 EPB41 EPB41L1 EPB41L2 EPB41L4A EPC1 EPC2 EPCAM EPHA10 EPHX2 EPN2 EPS8 ERBB3 ERBB4 ERBIN ERC1 ERICH3 ERMAP ERMN ERMP1 ERRFI1 ESYT2 ETV5 ETV6 EVA1C EVI5 EVI5L EVL EXOC6B EYA2 EYA4 FA2H FAAH2 FAAP20 FAF1 FAIM2 FAM107B FAM120A FAM124A FAM131B FAM133A FAM135A FAM135B FAM13A FAM13C FAM149A FAM168A FAM169A FAM171A1 FAM171B FAM174B FAM177B FAM178B FAM194C FAM219A FAM222A FAM229A FAM229B FAM234B FAM241A FAM81A FAM89B FAN1 FANCB FANCL FAP FARP2 FARS2 FASN FAT1 FAT4 FAXDC2 FBN1 FBXL13 FBXL7 FBXO11 FBXO21 FBXO27 FBXO32 FCHO1 FCHSD2 FER FERMT2 FEZ1 FEZ2 FGD2 FGD4 FGF1 FGF7 FGFR2 FGL2 FIGN FIS1 FKBP5 FKBP8 FLI1 FLNB FLRT1 FMNL2 FMNL3 FN1 FN3K FNBP1 FNBP1L FNIP2 FOLH1 FOXN3 FOXO3 FOXP2 FOXRED1 FRK FRMD4A FRMD4B FRMD5 FRY FRYL FSD1 FSD1L FTCD FTL FUT8 FUT9 FYB1 FYN FZD5 GAB1 GABBR1 GABPB2 GADD45B GAK GAL3ST1 GAL3ST4 GALNT1 GALNT13 GALNT15 GALNT17 GALNT18 GALNT2 GALNT6 GALNTL6 GAMT GARIN2 GAS2 GAS7 GASK1B GATAD2A GATM GCH1 GCLC GCNT2 GDAP1 GDNF GDPD1 GEMIN8 GFOD1 GGNBP2 GIMAP8 GINM1 GIPC2 GIPR GIT1 GJC2 GLDC GLIPR1 GLIPR1L2 GLIPR2 GLIS3 GLRA2 GLTP GLUL GMIP GNA14 GNAI1 GNAO1 GNAQ GNAS GNAZ GNE GNG2 GOLGA4 GOLGA7 GOLM1 GOLM2 GPC5 GPCPD1 GPHN GPI GPIHBP1 GPM6B GPNMB GPR137C GPR155 GPR173 GPR34 GPR37 GPR62 GPRASP3 GPRC5B GPRIN3 GPSM1 GPSM2 GPT2 GRAMD2B GRB10 GREB1 GREB1L GREM1 GRIA2 GRIA4 GRID1 GRID2 GRIK4 GRIN2C GRK3 GRK4 GRM3 GSK3B GSTA4 GSTO2 GSTP1 GTF2H2C GUCY1A1 GXYLT2 HABP4 HACD1 HACD4 HACL1 HAPLN2 HBS1L HCLS1 HCN2 HDAC11 HDAC9 HECA HECTD2 HECW2 HELZ HEPACAM HEPH HEPN1 HEY2 HHIP HIBCH HIC2 HID1 HIF1A HIF3A HINT3 HIP1 HIP1R HIPK2 HLA-E HMGXB4 HNMT HNRNPC HPGDS HPRT1 HR HS3ST4 HS3ST5 HSD11B1 HSD17B4 HSD17B7 HSP90AA1 HSP90AB1 HSPA12A HSPA2 HSPA4L HSPA5 HSPBAP1 HTATIP2 HTR4 HYDIN IDI1 IFFO2 IFI16 IFI27 IFNGR1 IFT52 IFT81 IFT88 IGF1R IGSF11 IGSF21 IGSF8 IK IKBIP IKBKB IKZF1 IL10RA IL13RA1 IL17D IL17RA IL18 IL1RAPL1 IL4I1 IL6R IL6ST ILDR2 INAFM1 INF2 INIP INPP1 INPP4A INPP5D INSIG1 INSR INSYN2A INTS11 IP6K3 IPO13 IQCJ-SCHIP1 IQCK IQGAP1 IQSEC1 IQSEC2 IRAG2 IRAK2 IRAK3 IREB2 IRF2BP1 IRF5 ISOC2 ITGA2 ITGAM ITGB4 ITGB5 ITGB8 ITGBL1 ITM2B ITPK1 ITPR2 ITSN2 IZUMO4 JAK1 JAK2 JAKMIP2 JAKMIP3 JAM2 JAM3 JAZF1 JMY JUN JUND KANK1 KANSL1 KAT2B KATNAL1 KATNIP KAZN KBTBD12 KBTBD3 KCMF1 KCNAB1 KCNH1 KCNH8 KCNIP3 KCNIP4 KCNJ10 KCNJ2 KCNJ9 KCNK1 KCNK10 KCNK12 KCNK6 KCNMA1 KCNMB4 KCNN3 KCNQ1 KCNQ3 KCTD1 KCTD12 KCTD13 KCTD3 KCTD6 KCTD8 KDM1A KDM6A KEAP1 KEL KHDRBS3 KIAA0930 KIAA1614 KIAA1755 KIAA1958 KIF13A KIF13B KIF16B KIF19 KIF1A KIF1B KIF21A KIF26B KIF3A KIF5C KIF6 KIFC2 KIRREL3 KIZ KLC4 KLF13 KLF15 KLF9 KLHL13 KLHL18 KLHL3 KLHL32 KLHL4 KLHL5 KLK6 KMT5C KNOP1 KREMEN1 LACC1 LAIR1 LAMA2 LAMP2 LANCL1 LANCL2 LAPTM5 LARP1 LARP6 LAYN LCNL1 LDB3 LDLR LDLRAD3 LDLRAD4 LDLRAP1 LGI3 LGR5 LHFPL2 LHFPL3 LHFPL6 LHPP LIFR LIMCH1 LINGO1 LIPA LIPE LLGL2 LMBRD1 LMNA LMTK1 LMTK3 LNPEP LONP2 LPAR1 LPAR5 LPAR6 LPCAT2 LPGAT1 LPIN1 LPIN2 LPL LPP LPXN LRATD2 LRBA LRCH1 LRCH2 LRFN4 LRIG3 LRMDA LRP11 LRP1B LRP2 LRP2BP LRP4 LRRC1 LRRC4 LRRC4B LRRC63 LRRC7 LRRC8B LRRFIP1 LRRFIP2 LRRK1 LRRTM2 LRRTM3 LSAMP LSS LTBP1 LTC4S LURAP1L LY86 LYN LYPLA1 LYST LZTS2 MACIR MACROD2 MAD2L2 MAF MAFF MAG MAGEC3 MAGI1 MAGI2 MAL MAML2 MAML3 MAMLD1 MAN2A1 MANBA MAP1A MAP1B MAP2K1 MAP2K7 MAP3K14 MAP3K3 MAP3K5 MAP4 MAP4K5 MAP7 MAP7D1 MAPK10 MAPK6 MAPK8IP1 MAPRE2 MAPRE3 MAPT MARCHF1 MARCHF3 MARCHF7 MARCKS MARCKSL1 MARK1 MAST2 MAST4 MAT2A MATN2 MBNL1 MBNL2 MBNL3 MBOAT2 MBP MCAM MCFD2 MCM9 MCRIP1 MDGA2 MDN1 ME1 ME2 MED13L MED29 MED30 MED4 MEF2A MEF2C MEGF10 MEGF9 MEIS1 MEIS2 MERTK MET METRN METTL13 METTL2B METTL9 MFAP3L MFGE8 MFSD6 MGAT3 MGAT4A MGST2 MIA2 MICAL3 MICALL1 MICALL2 MICU3 MID1IP1 MILR1 MINDY1 MINK1 MIPEP MIS18A MIS18BP1 MKNK1 MKNK2 MKRN3 MLH3 MLLT1 MLLT3 MLXIP MLXIPL MMAB MMD2 MND1 MNDA MOB1B MOB3B MOBP MOG MON2 MORC4 MORF4L2 MOSPD2 MPDZ MPP2 MPZL1 MRC1 MRFAP1 MRPL41 MRPL48 MRPS26 MS4A6A MSANTD4 MSH2 MSMO1 MSR1 MT-ATP8 MT-CO2 MT-ND1 MT-ND2 MT-ND3 MT-ND4 MT-ND4L MT3 MTERF1 MTF2 MTHFD1L MTMR2 MTMR4 MTMR7 MTSS2 MUTYH MVK MXD1 MXD4 MXI1 MYBL1 MYCBP2 MYH14 MYLK MYO1D MYO1E MYO1F MYO1G MYO5A MYO6 MYRF MYRIP NAALAD2 NACAD NACC2 NAE1 NAGK NALCN NAPEPLD NASP NAT10 NAV1 NAV3 NBEAL1 NCAM1 NCAM2 NCK2 NCKAP1 NCKAP1L NCKAP5 NCOA2 NCOA3 NCOA7 NDE1 NDFIP2 NDRG1 NDRG2 NDUFB7 NDUFS7 NEB NECAB1 NECTIN1 NEGR1 NEK3 NENF NEO1 NEURL1B NF1 NFASC NFATC2 NFIA NFIB NFIX NFKBIZ NGFR NHSL1 NIM1K NINJ2 NINL NIPA1 NIPAL2 NIPBL NKAIN1 NKAIN2 NKTR NKX2-2 NKX6-2 NLGN1 NLGN3 NLRP1 NME9 NMRAL1 NOD2 NOL3 NOL4 NOS1 NOTCH2 NOVA1 NPAS3 NPC1 NPIPA5 NPTN NPTX2 NR4A1 NRBP2 NRG2 NRIP1 NRIP2 NRP1 NRXN3 NSF NSL1 NT5C2 NT5DC1 NTM NTNG2 NTRK2 NUMB NUP210 NUP210L NXPE3 OAF OAS1 OGFRL1 OLFML2B OLIG1 OLIG2 OMG OPALIN OPTN OR7C1 OSBP2 OSBPL11 OSBPL1A OSBPL3 OSBPL6 OSBPL7 OST4 OTUD7A OTUD7B OTULINL OXR1 P2RX7 P2RY12 P2RY13 P3H2 P4HA2 P4HB PABPC1 PACS1 PACS2 PAG1 PAICS PAIP2B PAK1 PAK5 PALD1 PALM2AKAP2 PALS1 PAN3 PAQR4 PAQR6 PARD3 PARP14 PARP8 PBX1 PC PCBD1 PCBP4 PCCB PCDH10 PCDH17 PCDH9 PCGF1 PCGF5 PCM1 PCNX2 PCNX3 PCSK6 PCYT1B PDAP1 PDCD7 PDE10A PDE1A PDE1C PDE3B PDE4B PDE6B PDE8A PDGFA PDGFC PDGFD PDIA5 PDLIM3 PDPN PDZD2 PECAM1 PELI1 PELI2 PEX5L PGAP1 PGAP4 PGBD5 PGCKA1 PGK1 PGM5 PHACTR2 PHACTR3 PHF19 PHF21B PHGDH PHKB PHLDA3 PHLDB1 PHLPP1 PHYHIPL PI16 PIAS1 PIAS4 PICALM PICK1 PIDD1 PIEZO2 PIK3AP1 PIK3C2B PIK3R5 PIM3 PIP4K2A PIP5K1B PIR PKD1 PKN2 PKP4 PLA2G4A PLA2G4C PLAAT3 PLAGL1 PLCB2 PLCG1 PLCH2 PLCL1 PLCL2 PLCXD1 PLD1 PLD3 PLD5 PLEKHA1 PLEKHA6 PLEKHB1 PLEKHG3 PLEKHH1 PLEKHO1 PLIN3 PLLP PLOD3 PLP1 PLPP2 PLPP3 PLPP4 PLPPR1 PLPPR2 PLS3 PLXDC1 PLXDC2 PLXNB1 PLXNB2 PMP2 PMP22 PNCK PNPLA7 POLDIP3 POLR1F POLR2F POLR2I POMP POPDC3 POU2F2 POU3F2 POU3F3 POU6F1 PPA1 PPCDC PPDPF PPFIA2 PPFIA3 PPFIBP1 PPIE PPIL2 PPIP5K2 PPM1B PPM1E PPM1H PPP1R12A PPP1R12B PPP1R14A PPP1R15A PPP1R16B PPP1R36 PPP1R9A PPP2R2A PPP2R2B PPP2R2C PPP2R3A PPP3CA PPP4R2 PPP6R2 PRAF2 PRCD PRDM11 PRDX1 PRDX5 PREB PRELID3A PREX1 PREX2 PRIMA1 PRKACB PRKAG2 PRKAR1B PRKCD PRKCH PRKCQ PRKCSH PRKCZ PRKD1 PRKD3 PRKN PRNP PROX1 PRPF3 PRR18 PRR5L PRRT1 PRUNE2 PSAT1 PSD3 PSEN1 PSMA1 PTAFR PTBP2 PTCH1 PTDSS2 PTEN PTGS1 PTK2 PTMA PTN PTOV1 PTP4A2 PTPA PTPDC1 PTPN11 PTPN13 PTPN14 PTPN18 PTPN21 PTPRC PTPRD PTPRE PTPRF PTPRK PTPRS PUM2 PWWP2A PWWP3B PXK QDPR QKI R3HCC1 RAB10 RAB11FIP3 RAB11FIP4 RAB27A RAB30 RAB33A RAB3IP RAB40B RAD51B RADIL RADX RAE1 RAI14 RALGAPA1 RALGDS RALGPS1 RANGAP1 RAP1A RAP1B RAP1GAP2 RAPGEF1 RAPGEF3 RAPGEF5 RAPH1 RASA1 RASAL1 RASAL2 RASGEF1B RASGEF1C RASGRF1 RASGRF2 RASSF8 RB1 RBFOX2 RBM28 RBP7 RCAN2 RCBTB2 RCSD1 RDX RECQL5 RELN REPS2 RETREG1 RFFL RFLNA RFTN2 RFX2 RFX3 RGCC RGS10 RGS12 RGS16 RGS18 RGS3 RHBDD2 RHBDF2 RHBDL2 RHBDL3 RHOB RHOBTB1 RHOBTB3 RHOU RIC1 RIGI RILPL1 RIMS2 RIN3 RNF111 RNF128 RNF135 RNF144A RNF145 RNF150 RNF152 RNF157 RNF19B RNF20 RNF213 RNF220 RNF8 RNH1 ROBO1 ROCK1 ROCK2 ROR1 RPAIN RPL10A RPL27A RPL35 RPL36A-HNRNPH2 RPL38 RPLP2 RPS15 RPS6KA3 RPS6KA4 RPS6KA5 RRAGD RREB1 RRM2B RTKN RTL8C RTN1 RTN4 RUFY2 RUNDC3A RUNX1 RUNX1T1 RUNX2 RYBP RYR1 RYR2 S100B S1PR5 SACS SAMD12 SAMD4B SAMD9 SAP30BP SARAF SASH1 SAXO2 SBF2 SCAMP2 SCAMP5 SCD SCD5 SCG5 SCGB2B2 SCYL1 SDCCAG8 SDK1 SEC14L5 SECISBP2L SELENOP SELENOW SEM1 SEMA3B SEMA3C SEMA4B SEMA4D SEMA5A SEMA6A SEMA6D SENP6 SEPTIN4 SEPTIN7 SEPTIN8 SERHL2 SERINC5 SERP2 SERPINB9 SERPINI1 SESN1 SESN3 SESTD1 SFMBT2 SFRP1 SFTPC SGCB SGCD SGCE SGIP1 SGK1 SGK2 SGK3 SGMS1 SGMS2 SGPP1 SGTA SH2B3 SH2D6 SH3BP4 SH3BP5 SH3D19 SH3GL3 SH3GLB2 SH3KBP1 SH3PXD2A SH3PXD2B SH3RF3 SH3TC2 SHANK3 SHC2 SHC4 SHISA7 SHQ1 SHROOM1 SHROOM4 SHTN1 SIK2 SIK3 SIRT2 SIRT5 SKAP2 SKI SLA SLAIN1 SLBP SLC12A2 SLC13A3 SLC15A2 SLC16A2 SLC16A7 SLC17A7 SLC18B1 SLC1A3 SLC22A15 SLC22A17 SLC22A23 SLC24A2 SLC25A17 SLC25A18 SLC25A23 SLC25A27 SLC25A48 SLC26A3 SLC27A1 SLC27A4 SLC2A1 SLC2A5 SLC31A2 SLC35B2 SLC35E4 SLC35F3 SLC37A3 SLC38A1 SLC38A6 SLC39A10 SLC39A11 SLC3A2 SLC40A1 SLC41A1 SLC44A1 SLC45A3 SLC47A1 SLC48A1 SLC49A4 SLC4A7 SLC4A8 SLC5A11 SLC6A1 SLC6A12 SLC6A15 SLC6A17 SLC6A8 SLC6A9 SLC7A1 SLC7A11 SLC7A14 SLC7A2 SLC7A6 SLC8A1 SLC8A2 SLC8A3 SLC8B1 SLC9A9 SLCO1A2 SLCO2B1 SLCO3A1 SLITRK1 SLITRK2 SLITRK5 SMAD2 SMAD9 SMAP2 SMARCA1 SMIM14 SMOC1 SMURF2 SNAP91 SNCA SNTA1 SNU13 SNX1 SNX13 SNX18 SNX2 SNX29 SOAT1 SOBP SOCS5 SOCS6 SORBS1 SORCS2 SORL1 SORT1 SOS1 SOWAHA SOX10 SOX13 SOX2 SOX8 SP100 SP140 SPACDR SPAG9 SPART SPATA22 SPATS2L SPECC1 SPOCK1 SPOCK3 SPP1 SPRED1 SPRED3 SPSB1 SPTBN1 SQLE SRCIN1 SREBF1 SREBF2 SRGAP1 SRGAP2 SRGAP2B SRGAP2C SRGAP3 SRPK2 SRPRB SRRM1 SS18L2 SSBP2 SSH1 SSH2 ST18 ST3GAL4 ST3GAL6 ST6GAL1 ST6GALNAC3 ST8SIA4 STAG1 STAMBPL1 STARD13 STARD9 STK17A STK38L STK39 STK4 STMN1 STMN4 STOM STOX2 STPG1 STRBP STRN STX4 STX7 STXBP6 SUN1 SUN2 SUSD3 SUSD6 SV2B SVEP1 SVIP SYK SYNDIG1 SYNE2 SYNE3 SYNJ2 SYNM SYT11 SYT14 SYT17 SYT9 SYTL2 SYTL4 TAB2 TACC1 TACR3 TAFA4 TAFA5 TAL1 TALDO1 TARS3 TASOR TATDN1 TBC1D1 TBC1D14 TBC1D2 TBC1D22A TBC1D2B TBC1D32 TBC1D4 TBC1D5 TBC1D9 TBCB TBXAS1 TCFL5 TCOF1 TCP11L2 TDRD6 TEAD1 TECPR2 TECR TEF TENM4 TESK2 TET2 TF TFAP2E TFDP1 TGFB1 TGFB3 TGFBR2 THAP6 THAP9 THBS2 THBS4 THEM4 THEMIS THOP1 THRA THUMPD1 TIGAR TIMM23B TJP1 TLCD5 TLL2 TLN2 TLR2 TM2D3 TM6SF1 TMC6 TMC7 TMCC2 TMCO6 TMED10 TMEFF2 TMEM119 TMEM125 TMEM132C TMEM135 TMEM140 TMEM144 TMEM150C TMEM151A TMEM156 TMEM165 TMEM168 TMEM184B TMEM217 TMEM230 TMEM235 TMEM45A TMEM63A TMEM64 TMEM65 TMEM71 TMEM94 TMEM98 TMIGD3 TMPRSS5 TMT1A TMTC2 TMTC4 TNFAIP6 TNIK TNKS TNRC18 TNRC6C TNS1 TNS2 TOB1 TOB2 TOM1L2 TOPORS TOX3 TP53INP2 TP53TG5 TPD52 TPD52L1 TPGS2 TPK1 TPPP TPRN TRAF3IP3 TRAK1 TRANK1 TRIM2 TRIM22 TRIM38 TRIM59 TRIM62 TRIM9 TRIO TRIP10 TRIP11 TRPC1 TRPC4AP TRPC5 TRPM3 TRPM6 TSC2 TSC22D4 TSGA10 TSLIG1 TSPAN11 TSPAN4 TSPAN5 TSPYL2 TTBK1 TTC17 TTC39C TTLL11 TTLL7 TTLL9 TTYH1 TTYH2 TUBA1A TUBB4A TUBE1 TULP3 TULP4 TUT7 TXN TYRO3 TYROBP UACA UBA52 UBAC2 UBAP1L UBAP2 UBC UBE2D2 UBE2E1 UBE4B UBXN2A UCK1 UGT8 UNC5C UNC79 UPF3A USP15 USP2 USP24 USP31 USP32 USP44 USP47 USP53 USP54 USP6NL UTP23 UTP4 UTRN UVRAG VASH1 VAV1 VEGFD VIM VOPP1 VPS13B VPS35L VRK2 VSIR VSTM2B VSX1 VWA1 VXN WASF2 WASHC4 WDFY2 WDFY4 WDPCP WDR17 WDR19 WDR20 WDR45B WDR59 WDR62 WHRN WIPF1 WLS WNT2B WNT5A WSCD1 WWC2 WWOX WWTR1 XKR9 XRRA1 YAF2 YPEL2 YTHDC1 YTHDC2 YTHDF3 YWHAQ ZBTB20 ZC2HC1A ZC3H12B ZC3H13 ZC3H15 ZCCHC24 ZDHHC11 ZDHHC11B ZDHHC20 ZDHHC9 ZEB1 ZER1 ZFAND3 ZFHX2 ZFHX3 ZFHX4 ZFP36 ZFP36L2 ZFP82 ZFYVE16 ZGRF1 ZHX2 ZHX3 ZIC1 ZKSCAN1 ZMAT3 ZNF106 ZNF112 ZNF135 ZNF14 ZNF146 ZNF148 ZNF155 ZNF189 ZNF208 ZNF248 ZNF280D ZNF281 ZNF365 ZNF397 ZNF415 ZNF418 ZNF441 ZNF451 ZNF462 ZNF471 ZNF483 ZNF488 ZNF514 ZNF516 ZNF521 ZNF528 ZNF529 ZNF532 ZNF536 ZNF565 ZNF566 ZNF568 ZNF582 ZNF586 ZNF608 ZNF618 ZNF621 ZNF627 ZNF638 ZNF667 ZNF692 ZNF696 ZNF704 ZNF706 ZNF708 ZNF710 ZNF793 ZNF823 ZNF827 ZNF846 ZNRF2 ZSCAN18 ZSWIM5

Column: 41467_2023_37437_MOESM11_ESM.xlsx-Microglia_2_7-Unnamed_0
Caption: compared to all other cell states in the same cell type (Supplementary Datasets 7, **8**)  Supplementary Dataset 8
Genes (1961): A2M AATF ABCA1 ABCA5 ABCA7 ABCB10 ABCC4 ABHD17C ABHD3 ABHD5 ABI1 ACACA ACACB ACAD9 ACAT1 ACAT2 ACBD6 ACER3 ACOT11 ACOT7 ACSS1 ACTA2 ACTL6A ACTN1 ACTN4 ACYP1 ADAM10 ADAM28 ADAMTSL2 ADCK5 ADCY3 ADCY9 ADD3 ADGRG1 ADGRG5 ADK ADNP AEBP2 AFF1 AFG2A AGAP1 AGFG2 AHI1 AK2 AKIRIN2 AKNA AKR7A2 ALDH7A1 ALG13 ALG5 ALG8 ALMS1 ALPK1 AMOTL1 ANAPC1 ANAPC7 ANKFY1 ANKLE2 ANKRD26 ANKRD36 ANKRD36B ANKRD36C ANKRD44 ANKRD54 ANKS1A ANKUB1 ANLN ANP32A ANP32B ANP32E ANXA1 ANXA2 AOAH AOX1 AP1B1 AP1M1 AP2A1 AP3B1 APH1B APMAP APOLD1 APPL2 ARAP1 ARHGAP10 ARHGAP11A ARHGAP12 ARHGAP18 ARHGAP20 ARHGAP22 ARHGAP24 ARHGAP33 ARHGAP6 ARHGEF11 ARHGEF19 ARHGEF39 ARL13B ARL15 ARL6IP5 ARL6IP6 ARPP19 ARRB2 ARRDC5 ARSB ASAH1 ASAP1 ASCC3 ASF1B ASH2L ASPH ASPM ASPN ASPNAT ASRGL1 ASXL1 ATAD2 ATAD3A ATAD5 ATF6 ATG10 ATG4C ATL2 ATL3 ATM ATOSA ATP10D ATP1B3 ATP23 ATP2A2 ATP2A3 ATP2C1 ATP5F1C ATP6V0A1 ATP8B3 ATP8B4 ATR ATXN3 AUH AUNIP AURKA AURKB AZIN1 B3GLCT B4GALT5 BACE1 BACE2 BARD1 BAZ1A BAZ1B BAZ2B BBS7 BCAP29 BCL2 BCL7A BCL7B BCO2 BDH1 BHLHE41 BICD1 BICRAL BIK BIN2 BIRC5 BLM BMP2K BNIP3L BORA BRCA1 BRCA2 BRI3 BRI3BP BRIP1 BRME1 BTG3 BUB1 BUB1B BUB3 C18orf54 C19orf47 C1orf159 C1orf21 C1orf35 C21orf58 C2CD3 C2orf69 C2orf92 C5 C5orf34 C6orf89 CABLES2 CACNA1A CACNA2D3 CACNB3 CACUL1 CAD CAMK1 CAMK1D CAND2 CANT1 CAPRIN1 CAPZB CARD11 CARHSP1 CASK CASP2 CASP7 CASP8AP2 CATSPERE CAV3 CBFB CBLB CBR3 CBR4 CBX5 CC2D1A CCDC117 CCDC137 CCDC138 CCDC14 CCDC146 CCDC15 CCDC150 CCDC167 CCDC171 CCDC18 CCDC34 CCDC43 CCDC50 CCDC73 CCDC77 CCDC82 CCDC88A CCHCR1 CCNA2 CCNB1 CCNB2 CCND3 CCNE1 CCNE2 CCNF CCNH CCNQ CCP110 CCS CCT2 CD4 CD53 CD74 CD81 CD84 CD86 CDC25A CDC25C CDC27 CDC6 CDC7 CDCA2 CDCA3 CDCA4 CDCA5 CDCA8 CDH23 CDIN1 CDK14 CDK16 CDK19 CDK2 CDK5RAP2 CDK6 CDKAL1 CDKN2A CDKN2C CDKN2D CDKN3 CDT1 CDYL2 CEACAM1 CEBPD CELF2 CENPA CENPB CENPC CENPE CENPF CENPH CENPI CENPK CENPL CENPM CENPN CENPO CENPP CENPQ CENPU CENPX CEP112 CEP128 CEP131 CEP152 CEP162 CEP192 CEP295 CEP41 CEP43 CEP55 CEP57 CEP57L1 CEP70 CEP72 CEP76 CEP78 CEP83 CEP85 CEP89 CEP97 CERS6 CFAP20DC CFDP1 CFLAR CGAS CGNL1 CHAF1A CHAF1B CHAMP1 CHCHD3 CHCHD6 CHCT1 CHD1L CHD2 CHD9 CHEK1 CHEK2 CHRAC1 CHSY3 CHTF18 CIDEB CIP2A CIT CKAP2 CKAP5 CKS1B CKS2 CLASRP CLBA1 CLEC12A CLEC19A CLEC9A CLIC4 CLOCK CLSPN CLYBL CMC2 CMKLR1 CMSS1 CMTM4 CMTR1 CNOT1 CNOT10 CNOT2 CNOT9 CNTLN CNTRL CNTROB COA1 COL18A1 COMMD4 COPG2 COQ2 COQ3 CPAP CPEB3 CPED1 CPLANE1 CPM CPNE5 CPNE8 CPQ CPSF3 CR1L CRAT CREBL2 CREBRF CRTC3 CSE1L CSF1R CSF2RA CSGALNACT1 CSGALNACT2 CSPP1 CTBS CTCF CTDSPL CTDSPL2 CTNNA3 CTNNAL1 CTPS1 CTSS CTTNBP2 CTTNBP2NL CX3CR1 CXCL12 CXCL16 CXXC1 CYB5B CYFIP1 CYRIA CYRIB DARS2 DAZAP1 DBF4 DBF4B DCAF1 DCAF12 DCAF16 DCAF6 DCAKD DCK DCLK2 DCPS DDB2 DDIAS DDIT4 DDX11 DDX23 DDX39A DDX46 DDX5 DDX55 DDX60 DEK DENND1A DENND1B DENND2B DENND3 DENND6A DEPDC1B DEPTOR DERA DERL3 DGCR8 DGKH DHDDS DHFR DHODH DHRS13 DHRS4L2 DHRS7B DHX15 DHX57 DIAPH1 DIAPH3 DIO1 DISC1 DLEU7 DLG1 DLG5 DMC1 DMXL2 DNA2 DNAAF4 DNAJB1 DNAJC1 DNAJC9 DNMBP DNMT1 DNMT3B DOCK1 DOCK10 DOCK11 DOCK4 DONSON DPEP2 DPH6 DPY19L4 DPYD DRAM2 DRC8 DSCAM DSCC1 DSN1 DTL DTNA DTWD1 DTYMK DUSP16 DUT DYNC1LI1 DYNC2I2 DYNLL1 DZIP1L E2F1 EAF2 ECI1 ECM2 ECT2 EDNRB EFCAB11 EHBP1 EIF2AK2 EIF2AK3 EIF3A EIF4G1 EIF5B EIPR1 ELAVL3 ELF2 ELL2 ELMO1 ELOVL5 EME1 EML5 EML6 EMP2 EMSY ENKD1 ENO1 ENOPH1 ENOSF1 ENPP4 ENTPD5 EP300 EP400 EPB41L2 EPSTI1 ERBIN ERCC6L ERI1 ERI2 ERLIN1 ESCO2 ESPL1 ESRRG ESYT2 ETNK1 ETS2 ETV1 ETV4 EVA1C EVI5 EXO1 EXO5 EXOC4 EXOC6 EXOG EXOSC2 EXOSC8 EXOSC9 EXPH5 EYA2 EZH2 EZR F13A1 F8 FADS1 FADS2 FAF1 FAM110A FAM111A FAM111B FAM117B FAM120C FAM13A FAM151B FAM161A FAM177B FAM184A FAM193A FAM222A FAM76B FAM78A FAN1 FANCA FANCB FANCC FANCD2 FANCD2OS FANCG FANCI FANCL FANCM FARP1 FARS2 FBF1 FBN1 FBXL5 FBXO22 FBXO34 FBXO4 FBXO43 FBXO5 FCGR3A FCGRT FDPS FER FEZ2 FGD4 FGL1 FHIT FIGNL1 FIRRM FLNB FMNL3 FOSL2 FOXM1 FOXP2 FOXRED1 FOXRED2 FRMD4A FRYL FSD1L FTO FUS FUT8 FYB1 FZD5 FZR1 G2E3 G3BP1 GAB1 GADD45G GALNT10 GALNT12 GAMT GAPDH GARNL3 GART GAS2L3 GAS7 GASK1A GASK1B GATAD2A GBA2 GBE1 GBF1 GCH1 GCNT1 GCNT2 GDI2 GEN1 GGA2 GGH GINS1 GINS2 GINS3 GINS4 GLE1 GLIPR1 GLMN GLO1 GLOD4 GLRX GLS GMCL1 GMEB2 GMNN GMPPB GMPS GNAQ GNB1 GNG7 GNLY GOLIM4 GORASP2 GPCPD1 GPD2 GPHN GPN1 GPR137C GPR155 GPR34 GPSM2 GPT2 GRHL1 GRID2 GSAP GSN GSS GSTCD GTF2H1 GTF2IRD1 GTF3C1 GTF3C5 GTPBP3 GTSE1 GUSB H1-3 H2AC6 H2AX H2AZ1 H2AZ2 H2BC18 H2BC5 H2BC9 H4C3 HAAO HACD3 HACE1 HADH HAMP HAT1 HAUS1 HAUS2 HAUS5 HAUS6 HAUS8 HBP1 HCFC1R1 HCLS1 HDIP1 HDLBP HEATR5B HEG1 HELLS HELZ2 HERC3 HERC5 HERPUD1 HGF HIP1 HK3 HLA-DMB HLA-DPB1 HLA-DQB1 HLA-DRA HLA-DRB1 HLA-E HLCS HLTF HMG20A HMGB2 HMGB3 HMGN2 HMGXB3 HMGXB4 HMMR HNMT HNRNPA1L2 HNRNPAB HNRNPD HNRNPDL HNRNPF HNRNPH1 HNRNPL HNRNPLL HNRNPU HNRNPUL1 HP1BP3 HPRT1 HPS5 HRAS HROB HS2ST1 HS3ST4 HSD17B11 HSP90AA1 HSPH1 HTRA1 HTT ICMT ID2 IDH1 IDH2 IDS IFI27L1 IFI44 IFNGR1 IFT122 IGF1 IHO1 IL10RA IL13RA1 IL16 IL17RA IL18 IL6ST ILF3 IMMP1L IMMT INCENP INF2 INO80E INPP5D INSIG1 INTS2 INTS7 IPO5 IPO7 IPO9 IQGAP1 IQGAP3 IRAG2 ISOC1 ITFG1 ITGAX ITGB3BP ITGB5 ITM2B ITPKB ITPR2 ITPR3 IVD JADE1 JMJD1C JPT1 JPT2 KANK2 KATNAL1 KATNB1 KATNBL1 KCNAB2 KCNC4 KCNIP1 KCNK13 KCNMA1 KCNN4 KCTD16 KDM4B KDM7A KEAP1 KHDC1 KHDC4 KHDRBS1 KHDRBS3 KIAA0586 KIAA0825 KIAA1328 KIAA1958 KIF11 KIF13B KIF15 KIF18A KIF18B KIF20B KIF22 KIF23 KIF24 KIF2A KIF2C KIF4A KIF5B KIFC1 KITLG KIZ KLHDC4 KLHL15 KLHL18 KLHL22 KLHL24 KLHL42 KMO KMT2E KMT5A KMT5B KMT5C KNL1 KNSTRN KNTC1 KPNA2 KPNB1 KRCC1 L2HGDH L3MBTL2 LARGE1 LARP1B LARS2 LCLAT1 LCORL LDHA LDLR LDLRAD3 LETMD1 LGR4 LIG1 LILRB4 LIMD1 LIMK2 LIN52 LIN54 LIN9 LIPA LIPC LMBR1L LMBRD1 LMF2 LMNB1 LMNB2 LMO2 LMO7 LMTK2 LNPK LNX1 LONRF3 LPAR5 LPAR6 LPCAT2 LPCAT3 LPL LRCH1 LRMDA LRP1 LRP11 LRP8 LRR1 LRRC1 LRRC20 LRRC4 LRRC45 LRRC4C LRRC63 LRRC75A LRRCC1 LRRIQ3 LSM2 LSM4 LTBP3 LY86 LYN LYPD6 LYZ MACF1 MACROD1 MACROH2A1 MACROH2A2 MAD2L1 MAD2L2 MAF MAGI1 MAGI3 MAML2 MAML3 MANBA MAP2 MAP2K1 MAP3K20 MAP3K6 MAP4 MAP4K4 MAPK7 MAPK9 MAPRE1 MARCHF8 MAST2 MASTL MAX MAZ MBD2 MBNL2 MBOAT1 MBOAT2 MBTD1 MCF2L MCFD2 MCM10 MCM2 MCM3 MCM4 MCM5 MCM6 MCM7 MCM8 MCMBP MCOLN2 MCTP1 MCU MCUB MDC1 MDN1 ME3 MED13L MED15 MEF2A MEF2C MEI1 MELK MELTF MERTK METTL15 METTL4 MFGE8 MFHAS1 MFSD6 MGAT1 MGAT5 MGME1 MGMT MICAL3 MICB MICU1 MICU3 MID1 MIMS1 MIPEP MIS18A MIS18BP1 MKI67 MKLN1 MKS1 MLH1 MLH3 MLLT6 MMP24OS MMS22L MND1 MNS1 MOB1B MOB3B MOCOS MORC4 MORF4L2 MOV10 MPDU1 MPHOSPH9 MRC1 MRE11 MROH1 MRPS27 MRTFA MRTFB MS4A4E MSH2 MSH3 MSH6 MSL3 MSR1 MSRA MT-ATP6 MT-CO1 MT-CO2 MT-CO3 MT-ND4 MTBP MTCL2 MTHFD1 MTMR10 MTRFR MTUS1 MUTYH MVK MX1 MXD3 MXD4 MYBL1 MYEF2 MYO19 MYO3A MYOM1 MYPOP MZT2A MZT2B N4BP2L2 NAA38 NAA50 NABP1 NACA NADK2 NAIP NAP1L1 NAP1L4 NASP NAV2 NAV3 NBEA NBR1 NCAPD2 NCAPD3 NCAPG NCAPG2 NCAPH NCK2 NCKAP5 NCKIPSD NCOA3 NCOA6 NCS1 NDC1 NDC80 NDE1 NDOR1 NDUFAF6 NDUFB6 NECTIN1 NEDD1 NEDD4 NEDD4L NELFB NEMP1 NEMP2 NENF NET1 NETO2 NEURL1B NF2 NFATC2IP NFIC NFKBID NFX1 NFYB NHSL1 NHSL3 NIBAN1 NIBAN2 NIP7 NLRP1 NME3 NME4 NMRAL1 NNT NOCT NOD1 NONO NOP56 NPAS3 NPAT NPL NPY1R NR2C2AP NR3C2 NRM NRP1 NSD2 NSD3 NSF NSMCE2 NT5C3A NT5DC2 NT5M NUCB2 NUCKS1 NUDT21 NUDT3 NUF2 NUMB NUP107 NUP153 NUP155 NUP160 NUP188 NUP205 NUP210 NUP214 NUP43 NUP50 NUP54 NUP58 NUP88 NUSAP1 OAS3 ODF2 OGFRL1 OGG1 OGN OIP5 OLA1 OLR1 OMD OPN3 ORC1 ORC3 ORC6 ORMDL1 OSTM1 OTUD3 OTUD7A OXCT1 OXTR P2RX7 P2RY13 P3H2 P4HB PABIR2 PABIR3 PABPC1L PAFAH1B1 PAG1 PAICS PALD1 PAPSS2 PAQR4 PARD3B PARN PARP1 PARP14 PARP2 PARPBP PASK PAXIP1 PAXX PBLD PBX3 PBX4 PCBP3 PCGF5 PCGF6 PCMTD1 PCNA PCNT PDE4DIP PDE7A PDE9A PDGFB PDIA3 PDIA5 PDS5A PDS5B PDSS1 PDXDC1 PELI1 PELI2 PER2 PFKFB4 PGAP1 PGBD5 PGM5 PGP PHACTR2 PHACTR4 PHF11 PHF19 PHF20 PHF20L1 PHF7 PHIP PHKG2 PHLPP1 PHTF1 PHTF2 PHYKPL PI4KA PICALM PICK1 PIDD1 PIEZO2 PIF1 PIGU PIGZ PIK3C3 PIK3CA PIK3CB PIK3CD PIK3R5 PILRA PILRB PIM1 PIM3 PIP5K1A PITHD1 PKD2 PKM PKMYT1 PKN2 PKN3 PKP4 PLAAT3 PLAGL1 PLAT PLAU PLCG1 PLCXD1 PLEKHA6 PLEKHG1 PLEKHH3 PLK4 PLXDC2 PLXNC1 PMM1 PNISR PNKP PNMA1 POC1A POGLUT3 POGZ POLA1 POLA2 POLD1 POLD2 POLD3 POLE POLE2 POLH POLQ POLR2A POLR2D POLR2H POT1 PPA2 PPIA PPIG PPIH PPM1G PPME1 PPP1R10 PPP1R12B PPP1R8 PPP2R1B PPP2R3B PPP4R1 PPP4R4 PPP5C PPP6R3 PPRC1 PRDM11 PRELID3A PREX1 PRIM1 PRIM2 PRIMPOL PRKAA1 PRKAG2 PRKAR2B PRKCA PRKCB PRKCE PRKDC PRKN PROCA1 PROSER3 PRPF3 PRPF40A PRPS2 PRPSAP1 PRR11 PRRG4 PRTFDC1 PSAP PSIP1 PSMB5 PSMC3 PSMC3IP PSMD1 PSMD14 PSPC1 PTBP1 PTBP2 PTCHD4 PTDSS1 PTGR1 PTMA PTMS PTPDC1 PTPN22 PTPN7 PTPN9 PTPRC PTTG1 PYGL QRICH1 QTMAN R3HDM1 RAB11FIP3 RAB11FIP5 RAB1A RAB27A RABEP2 RABL6 RAC1 RAC2 RAC3 RACGAP1 RAD1 RAD18 RAD21 RAD23A RAD51AP1 RAD51B RAD51C RAD54B RAD54L RAD9A RAF1 RALGAPA2 RALGPS1 RALY RANBP1 RANBP17 RANGAP1 RAPGEF1 RASA1 RASGEF1C RASSF1 RASSF7 RASSF8 RB1 RBBP4 RBBP7 RBBP8 RBFOX2 RBL1 RBM14-RBM4 RBM15 RBSN RC3H1 RCC1 RCCD1 RCOR1 RCSD1 RDX REC8 RECQL RECQL4 REEP1 REEP3 REL RERE RESF1 REV1 REXO1 REXO5 RFC1 RFC2 RFC3 RFC4 RFC5 RFWD3 RFX2 RHBDF2 RHEB RHEBL1 RHOG RHOT2 RIBC2 RIC1 RIF1 RIN2 RIN3 RMDN3 RMI1 RMI2 RNASEH2B RNF121 RNF125 RNF13 RNF150 RNF157 RNF168 RNF8 RNFT2 RNGTT RNPEP RPA1 RPA2 RPGRIP1L RPLP2 RPP38 RPRD1B RPS21 RPS6KA2 RPS6KA5 RRM1 RSRC1 RSRP1 RTF1 RTKN2 RTN3 RTTN RUMY1 RUNX2 RUNX3 RUSC1 RUVBL2 RYR1 S100PBP SAC3D1 SAE1 SAMD4A SAMTOR SANBR SAP18 SARAF SASS6 SAT1 SAT2 SBNO1 SCAMP1 SCAPER SCD5 SCG5 SCIN SCLT1 SCMH1 SCML1 SCML2 SCRIB SDK1 SEC11A SEC14L1 SEL1L SELENOI SELPLG SENP1 SEPTIN10 SEPTIN11 SEPTIN8 SERINC1 SERPINB9 SERPINI2 SESN1 SESTD1 SET SETD1A SETD5 SF3B3 SFI1 SFMBT1 SFXN1 SGO1 SGO2 SGPL1 SH3BGRL SHCBP1 SHISAL2A SHLD2 SHOC1 SHQ1 SHTN1 SIK2 SIMC1 SIN3A SIPA1L2 SIVA1 SKA2 SKA3 SKAP2 SLBP SLC12A8 SLC16A1 SLC18B1 SLC1A3 SLC1A4 SLC20A1 SLC22A23 SLC25A12 SLC25A17 SLC25A26 SLC25A28 SLC25A33 SLC25A40 SLC25A53 SLC26A2 SLC2A13 SLC2A3 SLC2A9 SLC37A4 SLC39A10 SLC3A2 SLC40A1 SLC43A2 SLC44A1 SLC66A1 SLC7A1 SLC7A5 SLC8A1 SLC9A9 SLC9D1 SLCO2B1 SLF1 SLF2 SLFN11 SLFN13 SLFNL1 SLIT2 SLX4 SMAD6 SMAP2 SMARCA1 SMARCA4 SMARCAD1 SMARCB1 SMARCC1 SMARCC2 SMC1A SMC1B SMC2 SMC3 SMC4 SMC5 SMC6 SMCHD1 SMCO4 SMG5 SMG6 SMIM13 SMIM35 SMPD4 SMTN SMYD3 SMYD4 SND1 SNRNP25 SNRNP40 SNRPA SNRPB SNRPD1 SNTB1 SNTB2 SNX10 SNX18 SNX29 SNX8 SORL1 SOX5 SP100 SP3 SPAG1 SPATA33 SPATA6 SPATS2 SPATS2L SPC24 SPC25 SPDL1 SPDYA SPECC1L SPHK1 SPICE1 SPIDR SPIN4 SPINDOC SPOPL SPPL2A SPPL2B SPTAN1 SPTLC2 SRBD1 SREBF2 SREK1 SRGAP1 SRGAP2 SRGAP2B SRGAP3 SRPK1 SRR SRSF10 SRSF4 SSBP2 SSC5D SSPN SSRP1 ST14 ST3GAL4 ST6GAL1 ST6GALNAC3 ST7 ST8SIA4 STAB1 STAG1 STAM2 STARD13 STARD9 STAT6 STEAP3 STIL STIM1 STK32B STK39 STMN1 STOML1 STPG1 STPG2 STRIP2 STRN STX7 SUCO SUGP2 SUMO2 SUPT16H SUPT3H SUV39H2 SUZ12 SVIL SWT1 SYCE2 SYCP2 SYNDIG1 SYNE2 SYNE3 SYT17 TACC3 TADA2A TAF12 TAF15 TAF1B TAF2 TAF5 TAF5L TAF6L TAGLN2 TALDO1 TAOK2 TATDN1 TBC1D10B TBC1D14 TBC1D2 TBC1D22A TBC1D31 TBXAS1 TCF19 TCOF1 TCP11L2 TCTN2 TDP1 TEAD1 TECR TEDC2 TENM4 TENT4A TET2 TFDP1 TFR2 TFRC TGFBI TGFBR2 THOC1 THOC3 THOP1 THRAP3 TIAM1 TIMELESS TIMM23B TIPIN TIPRL TK1 TLCD3B TLE4 TLN2 TLR1 TLR2 TLR5 TLR7 TM6SF1 TMCO4 TMEM106C TMEM107 TMEM11 TMEM116 TMEM120A TMEM131L TMEM143 TMEM156 TMEM161B TMEM201 TMEM232 TMEM237 TMEM245 TMEM38B TMEM41B TMEM44 TMEM97 TMIGD3 TMPO TMT1A TMX4 TNFAIP8 TNFSF13B TNFSF14 TNPO3 TNRC6B TNS3 TOE1 TOMM22 TONSL TOP3A TOP6BL TOPBP1 TPD52 TPGS2 TPM4 TPR TPRKB TPX2 TRA2B TRAF2 TRAIP TRANK1 TRAPPC9 TRERF1 TRIB1 TRIM11 TRIM13 TRIM33 TRIM37 TRIO TRIP13 TRIR TRMT13 TRMT1L TRMU TRNAU1AP TRPM2 TRPM7 TSC2 TSEN54 TSPAN14 TSPAN4 TSPAN5 TTC13 TTC14 TTF2 TTI1 TTI2 TTL TTLL12 TTLL5 TUBA1B TUBA1C TUBB TUBB4B TUBG1 TUBGCP3 TUBGCP5 TUT7 TVP23A TXLNA TXLNG TXNIP TYK2 TYMS UBA2 UBAP2 UBASH3B UBE2E1 UBE2S UBE2T UBE4B UBL3 UBR7 UBXN11 UBXN2A UCK1 UFD1 UGGT2 UHRF1 UIMC1 ULK4 UMPS UNC50 UNG UPF3A UQCC1 UQCC2 USP1 USP12 USP13 USP24 USP3 USP31 USP37 USP40 USP49 USP9X UTP18 UTRN VAPB VAV2 VAV3 VBP1 VDAC3 VDR VIM VKORC1L1 VMA21 VPS13A VPS13C VPS8 VRK1 VSIG10 VSIR WASHC4 WDFY2 WDFY3 WDHD1 WDR26 WDR4 WDR47 WDR5 WDR6 WDR62 WDR7 WDR76 WDR90 WEE1 WLS WNT2B WRN WWC2 WWOX XAF1 XPO1 XPO4 XRCC2 XRCC3 XRCC4 XRCC5 XRN1 XYLB XYLT1 YAF2 YBX1 YPEL1 YPEL2 YPEL5 YTHDF3 YWHAQ YY1 ZBTB20 ZBTB37 ZBTB4 ZC3H3 ZC3H7A ZC4H2 ZCCHC14 ZDHHC12 ZDHHC13 ZDHHC17 ZDHHC6 ZDHHC8 ZEB2 ZFAND6 ZFP30 ZGRF1 ZMAT3 ZMYM2 ZMYM4 ZNF114 ZNF184 ZNF215 ZNF236 ZNF257 ZNF280B ZNF317 ZNF341 ZNF367 ZNF414 ZNF43 ZNF441 ZNF492 ZNF519 ZNF530 ZNF569 ZNF611 ZNF654 ZNF66 ZNF680 ZNF684 ZNF704 ZNF714 ZNF718 ZNF726 ZNF730 ZNF804A ZNF823 ZNF83 ZNF846 ZNF850 ZNF90 ZNF93 ZNG1E ZNRF3 ZRANB2 ZRANB3 ZSWIM9 ZWILCH ZWINT
